Paper: PMC10335657 (part 4 of 4)
Source: Rummagene, which extracts columns of genes from supplementary tables. Genes are given as human symbols even where the study used another organism, and not in the table's order.

Column: pbio.3002164.s021.xls-Sheet1-Symbol
Caption: the PRIDE partner repository (http://www.ebi.ac.uk/pride/archive/) with the dataset identifier PXD029343 and are contained in S6–**S8**  Proteins showing a significantly altered abundance upon temperature changes in wild-type cells.Information about all 1,965 peptides showing a significant alteration of LFQ intensities (i.e., peptide abundance) upon temperature changes from 32°C to 39°C in wild-type cells is deposited in the table. Column A depicts the corresponding gene symbols. Columns B-M contain the LFQ intensities for each of the 4 technical replicates in control (WT) cells at all 3 tested temperatures, namely 32°C, 37°C, and 39°C. Columns N-Q depict the slope and intercept values as well as corresponding P values and Benjamini–Hochberg corrected P values, respectively, of the linear regression, using temperature as independent and LFQ intensities as dependent variables.(XLS)  Click here for additional data file
Genes (1885): AAK1 AAMDC AAMP AARS1 AARS2 AASDHPPT AATF ABAT ABCD3 ABCE1 ABCF3 ABHD12 ABHD16A ABI2 ABLIM1 ABRAXAS2 ACAA1 ACAA2 ACAD9 ACADM ACADSB ACADVL ACAT1 ACAT2 ACIN1 ACO1 ACO2 ACOT9 ACOX1 ACP1 ACP6 ACSF2 ACSF3 ACSL3 ACSL4 ACSS2 ACTL6A ACTN1 ACTR1B ACTR2 ACTR3 ADAM17 ADAR ADD1 ADD3 ADK ADNP ADPGK ADPRS ADRM1 ADSL AFG3L2 AGPS AHCYL1 AHSA1 AIFM1 AIMP1 AIMP2 AIP AK2 AK3 AK4 AKAP17A AKAP8 AKAP8L AKR1A1 AKT2 ALCAM ALDH18A1 ALDH2 ALDH4A1 ALDH5A1 ALDH6A1 ALDOA ALDOC ALG1 ALG5 ALG6 ALYREF AMPD2 ANAPC7 ANKRD17 ANKS1A ANP32A ANP32B ANP32E ANXA2 ANXA3 ANXA4 ANXA5 ANXA6 AP1B1 AP1G1 AP2A1 AP2A2 AP2S1 AP3B1 AP3D1 AP3M1 APEH APMAP APOBEC3B APOL2 APOOL ARAP1 ARF4 ARF6 ARFGAP1 ARFGAP3 ARG2 ARHGAP28 ARHGAP29 ARHGEF40 ARL1 ARL3 ARL6IP5 ARL8B ARMC10 ARPC1A ARPC1B ARPC2 ARPC3 ARPC5 ARPP19 ARSA ASAH1 ASAP1 ASCC2 ASF1B ASL ASNS ASPH ASPSCR1 ASS1 ATAD1 ATAD2 ATG16L1 ATG4B ATL2 ATL3 ATP1B1 ATP2A2 ATP2B1 ATP5F1A ATP5F1B ATP5F1C ATP5F1D ATP5ME ATP5MG ATP5PB ATP5PD ATP5PO ATP6AP2 ATP6V0C ATP6V0D1 ATP6V1A ATP6V1C1 ATP6V1D ATP6V1F ATP6V1H ATPAF2 ATXN2L B2M B3GAT3 B4GALT5 BAG2 BAIAP2 BANF1 BAX BAZ1B BCAM BCAP31 BCCIP BCLAF1 BCS1L BIN1 BKGD BLMH BLVRA BMS1 BOD1 BPNT2 BRAT1 BRD2 BRD3 BRD4 BRD8 BRK1 BROX BSG BZW1 BZW2 C19orf33 C3orf38 CAB39 CACYBP CALB2 CALD1 CALR CALU CAMK1 CAMK2D CANX CAP2 CAPG CAPN1 CAPN2 CAPN7 CAPRIN1 CAPZA1 CAPZA2 CAPZB CARD19 CARS1 CASP6 CASTOR1 CAT CAV1 CAVIN1 CBFB CBR1 CBS CBX1 CBX3 CBX5 CCAR1 CCDC12 CCDC134 CCDC25 CCDC47 CCDC50 CCDC90B CCM2 CD109 CD276 CD2AP CD2BP2 CD44 CD63 CD82 CD99 CDC42EP1 CDC45 CDC5L CDH2 CDK6 CEBPZ CEMIP2 CEP41 CEP97 CERS2 CERT1 CFAP20 CFDP1 CGGBP1 CGN CHAC2 CHAMP1 CHCHD4 CHCHD6 CHD1 CHD4 CHERP CHID1 CHMP1A CHMP2A CHMP3 CHMP4B CHMP7 CHORDC1 CHUK CIAPIN1 CIRBP CKAP4 CKS2 CLDND1 CLEC11A CLIC4 CLIP1 CLPTM1 CLPX CLTB CLU CLUH CMPK1 CMSS1 CNDP2 CNN2 CNN3 CNOT1 CNOT2 CNOT9 CNP CNPY2 CNPY3 CNPY4 CNTNAP1 COA1 COASY COG4 COIL COL12A1 COL4A2 COLGALT1 COMMD1 COMMD10 COMMD2 COMMD3-BMI1 COMMD4 COMMD8 COMMD9 COMT COPB2 COPG1 COPS2 COPS4 COPS7A COPZ1 COQ8B COQ9 CORO1B COX15 COX4I1 COXFA4 CPD CPNE3 CPOX CPSF1 CPSF2 CPSF4 CPSF6 CPT2 CRABP2 CRELD1 CRELD2 CRIP2 CRK CRKL CRMP1 CRTAP CRYBB1 CRYZ CS CSDE1 CSE1L CSNK2A2 CSPG4 CSRP1 CSTB CTBP2 CTBS CTCF CTDSPL2 CTH CTNNA1 CTNNB1 CTNNBL1 CTNND1 CTPS1 CTSA CTSB CTSD CTSL CTSZ CUL4A CUL4B CWF19L1 CYB5A CYB5B CYB5R1 CYBC1 CYC1 CYCS CYFIP2 CYP20A1 CYP51A1 DAB2 DAD1 DAG1 DARS1 DARS2 DBN1 DBNL DBT DCAF1 DCAF13 DCP1A DCPH1 DCTN2 DCTN3 DCTN4 DDAH1 DDOST DDX1 DDX10 DDX17 DDX18 DDX21 DDX28 DDX39A DDX39B DDX42 DDX43 DDX46 DDX5 DDX50 DDX51 DDX52 DDX54 DDX56 DDX6 DECR1 DFFA DHCR7 DHFR DHODH DHRS7 DHRS7B DHX15 DHX16 DHX29 DHX30 DHX33 DHX36 DHX37 DHX38 DHX40 DHX8 DIAPH1 DIMT1 DIS3 DIS3L2 DKC1 DLAT DLG1 DLGAP5 DMAC2L DMAP1 DNAAF5 DNAJA1 DNAJA3 DNAJB1 DNAJB11 DNAJC10 DNAJC2 DNAJC3 DNAJC5 DNAJC7 DNAJC9 DNASE1L1 DNM1L DNPEP DNTTIP2 DOCK1 DPH6 DPM1 DPP3 DPP7 DPYSL2 DPYSL3 DR1 DST DTD1 DTX3L DTYMK DUS2 DUSP3 DYNC1I2 DYNC1LI1 DYNC1LI2 DYNLRB1 EARS2 EBNA1BP2 ECH1 ECHDC1 ECHS1 ECM1 EDF1 EDIL3 EED EEF1B2 EEF1G EEF2 EEFSEC EFTUD2 EHD2 EHD3 EHD4 EHHADH EIF1AD EIF2A EIF2B1 EIF2S1 EIF2S2 EIF3A EIF3B EIF3D EIF3E EIF3G EIF3H EIF3I EIF3L EIF3M EIF4A1 EIF4A2 EIF4A3 EIF4G1 EIF4G2 EIF4H EIF5 EIF5B ELAC2 ELMO2 ELP2 EMC1 EMC8 EMD EMG1 EML4 ENAH ENDOD1 ENO2 ENO3 ENOPH1 ENPP1 ENPP4 EOGT EPB41L2 EPDR1 EPHX1 EPHX2 EPRS1 ERAL1 ERAP1 ERBIN ERCC4 ERCC6L ERGIC1 ERGIC2 ERLIN1 ERLIN2 ERMP1 ERO1A ERP29 ERP44 ETF1 ETFA ETFB ETHE1 ETV6 EWSR1 EXOC1 EXOC4 EXOC5 EXOC6B EXOC7 EXOSC10 EXOSC2 EXOSC3 EXOSC4 EXOSC6 EZR F13A1 FABP5 FADD FADS2 FAF2 FAH FAHD1 FAM114A1 FAM114A2 FAM120A FAM162A FAM50A FAM91A1 FARSA FARSB FAS FASN FASTKD2 FASTKD4 FBL FBXL18 FBXO2 FBXO22 FBXO7 FDXR FEN1 FH FHIP2A FHOD1 FIP1L1 FKBP10 FKBP2 FKBP3 FKBP4 FKBP7 FKBP8 FKBP9 FLNB FLNC FLOT1 FLOT2 FMNL1 FMR1 FN1 FNBP1L FNDC3A FRMD8 FSCN1 FSD1 FTO FTSJ3 FUBP1 FUCA1 FUCA2 FUS FXR2 G3BP1 G6PD GAA GABPA GALC GALE GALNS GALNT16 GALNT2 GALNT7 GAN GANAB GAPDH GAPVD1 GART GAS6 GATAD2A GATAD2B GATD3 GBA1 GBE1 GCDH GCFC2 GCLC GDI1 GEMIN4 GEMIN5 GET3 GET4 GFPT1 GFUS GGA3 GGCX GGH GGT7 GHITM GIGYF2 GINS4 GIPC1 GLA GLB1 GLMN GLRX GLS GLYR1 GM2A GMDS GMPPA GNAI2 GNG12 GNL2 GNL3 GNS GOLGA3 GOLGA4 GOLGB1 GOLM1 GOLT1B GOPC GOSR2 GPC1 GPC4 GPC6 GPKOW GPRC5A GPS1 GPX4 GPX8 GRB2 GRHPR GRSF1 GRWD1 GSDMD GSDME GSN GSPT1 GSTK1 GSTM3 GSTT1 GTF2A2 GTF2F2 GTF2I GTF3C1 GTF3C4 GTPBP1 GTPBP10 GTPBP4 GXYLT1 H1-1 H3-7 HACL2 HADH HAPLN1 HAX1 HBS1L HCCS HCFC1 HDAC2 HDAC3 HDAC7 HDGF HDHD2 HDLBP HEATR1 HEBP1 HEXA HEXB HEXIM1 HIBADH HIBCH HIF1AN HIGD1A HIKESHI HINT2 HK2 HLA-B HLA-C HLTF HMGA1 HMGB2 HMGB3 HMGCL HMGCS1 HMGN5 HMOX1 HNRNPA0 HNRNPA3 HNRNPAB HNRNPC HNRNPD HNRNPH1 HNRNPH3 HNRNPK HNRNPL HNRNPM HNRNPR HNRNPU HNRNPUL1 HOMER3 HOOK3 HP1BP3 HPRT1 HS1BP3 HSBP1 HSD17B11 HSD17B12 HSD17B4 HSDL2 HSP90AA1 HSP90AB1 HSP90B1 HSPA12A HSPA14 HSPA5 HSPA9 HSPB1 HSPB8 HSPBP1 HSPE1 HSPH1 HTATIP2 HTATSF1 HTRA1 HYOU1 IARS1 IARS2 ID1 IDE IDH3B IDS IFIT1 IFIT5 IFT27 IGF2BP2 IGF2BP3 IGF2R IKBIP IKBKG IL18 ILF3 IMMT IMPDH2 INTS9 IPO4 IPO5 IPO7 IQGAP1 ISG15 ISOC1 IST1 ITCH ITGA2 ITGA5 ITGA6 ITGAV ITGB1 ITGB5 ITPA ITSN2 IVD KANK2 KARS1 KHDRBS1 KHDRBS3 KHSRP KIF21A KIF4A KIF5B KIFBP KIN KIRREL1 KLC1 KLC2 KMT2A KPNA2 KPNB1 KRAS KRR1 KTN1 KYAT1 KYAT3 L2HGDH LACTB2 LAMB1 LAMP1 LAMP2 LAMTOR1 LANCL2 LAP3 LARP1 LARP4 LARP7 LBR LDHA LEMD2 LETM1 LGALS3 LGALS3BP LGALSL LHPP LIG1 LIG4 LIMA1 LIPA LLGL1 LLPH LMAN2 LMAN2L LMCD1 LMNA LMNB1 LONP1 LPCAT1 LPP LRP1 LRPPRC LRRC20 LRRC40 LRRC4B LRRC59 LRRFIP1 LRRN1 LRSAM1 LSG1 LSM12 LSM14B LSM4 LSM6 LSR LSS LTA4H LTN1 LUC7L LYAR LYPLA2 LZIC MACROH2A2 MAGEA1 MAGEA6 MAGEB2 MAGEC1 MAGED2 MAGOHB MAGT1 MAK16 MAN1A1 MAN2B1 MANBA MANF MAP1A MAP4 MAP7D1 MAPK1 MAPK14 MAPK3 MAPK8 MARK2 MAT2A MATR3 MAVS MBD3 MBOAT7 MCCC1 MCCC2 MCM2 MCM6 MCMBP MDC1 MDH2 ME2 MED1 MED15 MED23 MED25 MEMO1 MEPCE MESD METAP1 METAP2 METTL1 METTL14 METTL15 METTL17 MFGE8 MFN2 MGME1 MGMT MIEN1 MINPP1 MISP MKI67 MLEC MLF2 MLLT11 MMGT1 MOB1B MOGS MON2 MORF4L1 MOXD1 MPG MPHOSPH10 MPI MPST MRC2 MRE11 MRGBP MRI1 MRPS14 MRPS16 MRPS27 MRPS28 MRPS31 MRPS6 MRRF MRTO4 MSH2 MSH6 MSN MT-CO2 MT-ND5 MTA2 MTAP MTCH2 MTDH MTHFD1 MTHFD1L MTHFD2 MTPAP MTREX MTX2 MVD MVP MYBBP1A MYEF2 MYH9 MYL12B MYL6 MYL9 MYLK MYO1D MYO9B MYOF NAA10 NAA15 NAA25 NAA50 NADK2 NAE1 NAGK NAP1L1 NAP1L4 NAPA NAPG NARS1 NAT10 NCAM1 NCAPD2 NCAPG NCAPH NCBP1 NCBP3 NCDN NCEH1 NCK2 NCSTN NDRG2 NDRG3 NDUFA10 NDUFA11 NDUFA12 NDUFA13 NDUFA2 NDUFA7 NDUFAF2 NDUFAF7 NDUFB1 NDUFB3 NDUFB4 NDUFB5 NDUFB9 NDUFS1 NDUFS3 NDUFS4 NDUFS5 NDUFS6 NDUFS7 NDUFS8 NDUFV1 NDUFV2 NDUFV3 NELFA NF2 NFKB2 NFS1 NGDN NIBAN2 NIFK NIP7 NIPSNAP1 NIPSNAP2 NIPSNAP3A NIT1 NKRF NLE1 NMD3 NME1 NME3 NME7 NOB1 NOC2L NOC3L NOG NOL10 NOL11 NOL6 NOLC1 NONO NOP10 NOP14 NOP2 NOP53 NOP56 NOP58 NOSIP NOVA2 NPC2 NPEPPS NPLOC4 NPM1 NQO1 NRBF2 NRDC NSF NSFL1C NSUN2 NSUN5 NT5C NT5C3A NT5DC2 NTM NTPCR NUBP2 NUCB1 NUCLEOLIN NUDCD1 NUDCD3 NUDT1 NUDT21 NUDT5 NUMA1 NUP210 NUP35 NUP43 NUP54 NUP93 NUP98 OAT OCIAD2 OCLN OGA OGDH OGDHL OGFOD3 OGFR OPA1 OPLAH OSBPL10 OSBPL11 OSBPL2 OSBPL3 OSBPL9 OTUB1 OTUD6B OXCT1 OXSR1 P3H1 P4HA1 P4HA2 P4HB PA2G4 PABPC4 PAK1 PAK2 PALLD PAM PANK4 PARD3 PARD6B PARP2 PARP4 PARVA PARVB PATL1 PAWR PBK PBXIP1 PC PCBD1 PCLAF PCM1 PCNP PCYOX1 PCYOX1L PCYT2 PDCD11 PDCD6 PDCL3 PDE12 PDIA3 PDIA4 PDIA5 PDIA6 PDLIM4 PDLIM5 PDLIM7 PDRG1 PDS5B PEA15 PEBP1 PELO PEPD PES1 PEX11B PFAS PFKL PFKM PFN2 PGAM5 PGD PGLS PGM1 PGM5 PGP PHB1 PHF3 PHIP PI4KA PIGS PIK3C2A PIP4K2A PIP4K2C PIR PISD PITPNA PITPNB PITRM1 PKM PLA2G15 PLAA PLAU PLBD2 PLD3 PLEKHA5 PLIN2 PLOD1 PLOD2 PLOD3 PLPBP PLRG1 PLS3 PLXDC2 PLXNA1 PLXNB2 PM20D2 PMPCA PMPCB PMS2 PMVK PNKP PNN PNP PNPLA6 PNPO PNPT1 POFUT1 POGZ POLB POLD1 POLD2 POLD3 POLDIP2 POLR1C POLR1E POLR1G POLR2C POLR2H POLRMT POMGNT2 POMP PON2 POP1 PPA1 PPA2 PPAT PPFIBP1 PPIB PPIC PPID PPIH PPIL2 PPM1G PPP1R7 PPP1R8 PPP1R9B PPP2R1B PPP3CA PPP4C PPP6R1 PPT1 PQBP1 PRAME PRCP PRDX1 PRKAR1A PRKRA PRMT1 PRMT3 PRMT5 PROCR PRP4K PRPF19 PRPF3 PRPF4 PRPF40A PRPF6 PRPF8 PRPS2 PRRC2A PRRC2C PSAP PSAT1 PSMA1 PSMA2 PSMA3 PSMA4 PSMA5 PSMA6 PSMA7 PSMB1 PSMB3 PSMB4 PSMB5 PSMB6 PSMB7 PSMC1 PSMC2 PSMC3 PSMC4 PSMC5 PSMC6 PSMD1 PSMD11 PSMD12 PSMD13 PSMD14 PSMD2 PSMD3 PSMD4 PSMD6 PSMD7 PSMD8 PSME1 PSME3 PSME4 PSPC1 PSPH PTAR1 PTBP1 PTBP2 PTBP3 PTDSS1 PTGES2 PTGFRN PTK2 PTK7 PTPA PTPMT1 PTPN1 PTPN23 PTPRF PTPRG PTPRK PTRH2 PUF60 PUM3 PUS7 PWP1 PWP2 PXDN PYCR1 PYCR2 PYCR3 PYGL PYM1 QDPR QNG1 QPCTL QPRT QRICH1 QSOX2 QTRT1 QTRT2 RAB10 RAB11B RAB18 RAB1B RAB21 RAB23 RAB32 RAB34 RAB5A RAB6A RAB6B RAB7A RAB9A RABGGTA RABL6 RACK1 RAD18 RAD50 RAMAC RANBP1 RANBP3 RANGAP1 RAP1GDS1 RAP2B RARS1 RARS2 RBBP6 RBM10 RBM12 RBM15 RBM17 RBM19 RBM22 RBM25 RBM27 RBM28 RBM3 RBM34 RBMX RBP1 RCC1 RCC1L RCL1 RCN1 RCN2 RDX RECQL RELA RER1 REXO2 RFC1 RFC2 RFC5 RFK RIF1 RIOX2 RIPK1 RMND1 RNF213 RNF40 RNGTT RNMT RNPEP RNPS1 ROCK1 RPE RPF1 RPF2 RPL10 RPL10A RPL11 RPL12 RPL13 RPL15 RPL18A RPL19 RPL22L1 RPL23A RPL26 RPL28 RPL29 RPL3 RPL32 RPL34 RPL35A RPL37A RPL4 RPL5 RPL6 RPL7 RPL7A RPL7L1 RPL8 RPN1 RPN2 RPP30 RPRD1B RPS11 RPS15 RPS15A RPS18 RPS2 RPS23 RPS27 RPS3 RPS3A RPS6 RPS6KA1 RPS6KA3 RPUSD2 RRAS RRAS2 RRBP1 RRM1 RRM2 RRM2B RRP1 RRP12 RRP15 RRP1B RRP9 RRS1 RSL1D1 RTCA RTCB RTN2 RUVBL1 RUVBL2 S100A11 S100A13 S100A4 SACM1L SACS SAFB SAFB2 SAMHD1 SAP18 SAR1A SARNP SART1 SART3 SBNO1 SCAF4 SCAF8 SCARB2 SCD SCPEP1 SCRN2 SDAD1 SDC2 SDC4 SDCBP SDSL SEC11A SEC23A SEC63 SELENOM SELENOO SEPTIN11 SEPTIN3 SEPTIN5 SEPTIN7 SEPTIN8 SEPTIN9 SERBP1 SERINC1 SERPINB6 SERPINE1 SERPINE2 SERPINH1 SF3A1 SF3A2 SF3A3 SF3B1 SF3B2 SF3B3 SF3B4 SFPQ SFSWAP SFXN3 SGPL1 SGSH SH3BGRL3 SH3BP1 SH3GLB1 SH3GLB2 SH3KBP1 SHTN1 SIL1 SLC12A4 SLC12A7 SLC16A1 SLC25A13 SLC25A15 SLC25A20 SLC25A24 SLC25A3 SLC25A32 SLC25A4 SLC25A5 SLC25A6 SLC27A1 SLC30A1 SLC35A4 SLC35F2 SLC38A10 SLC39A14 SLC3A2 SLC5A6 SLC75A1 SLC7A1 SLC7A5 SLFN5 SLIRP SLK SMAP1 SMARCA2 SMARCB1 SMARCC2 SMARCD1 SMARCD2 SMC1A SMC2 SMC3 SMC4 SMC5 SMG8 SMOC1 SMPDL3B SNAP29 SNCG SND1 SNRNP200 SNRNP40 SNRNP70 SNRPA SNRPA1 SNRPB2 SNRPD1 SNRPD2 SNRPD3 SNRPF SNTB2 SNU13 SNW1 SNX12 SNX18 SNX2 SNX27 SNX3 SNX5 SNX6 SNX7 SNX8 SNX9 SON SORD SP100 SPAG1 SPAG5 SPAG9 SPARC SPC24 SPCS1 SPG21 SPR SPTLC2 SRP14 SRP54 SRP68 SRP72 SRP9 SRPRA SRRM1 SRRM2 SRRT SRSF2 SRSF5 SRXN1 SSBP1 SSC4D SSRP1 STAG2 STAM2 STARD13 STAT2 STAT3 STAU1 STEAP3 STK38 STK39 STOM STOML2 STRAP STT3A STT3B STUB1 STX3 STX7 STXBP2 SUCLA2 SUCLG2 SUGP2 SUGT1 SUMO1 SUN2 SUPT16H SURF4 SVIL SYCE1 SYNCRIP SYNE1 SYTL4 TACC3 TAF15 TAGLN TALDO1 TAP1 TAP2 TARDBP TARS2 TAX1BP3 TBC1D15 TBC1D22A TBC1D23 TBC1D4 TBC1D5 TBCA TBCD TBL1XR1 TBL3 TCERG1 TCIRG1 TECR TEP1 TFB2M TFIP11 TFRC TGM2 THEM4 THOC3 THRAP3 THUMPD3 THY1 THYN1 TIAL1 TIGAR TIMM13 TIMM44 TIMM50 TIMM8A TJP2 TK1 TKT TLK2 TM9SF3 TMBIM6 TMED10 TMED2 TMEM205 TMEM214 TMEM263 TMEM33 TMEM43 TMEM65 TMEM70 TMLHE TMOD3 TMPO TMTC3 TMX2 TMX3 TNPO1 TNPO3 TOE1 TOLLIP TOM1 TP53BP1 TP53I3 TPM1 TPM4 TPP1 TPP2 TPR TRA2A TRADD TRAP1 TRIM28 TRIO TRIP13 TRIP6 TRMT10C TRMT5 TRMT6 TRMT61A TRNT1 TSG101 TSPAN6 TSR1 TST TTC1 TTC27 TTC9C TTF2 TUBB3 TUFM TWF2 TXLNG TXNDC5 TXNL1 TXNRD1 TYMS U2SURP UACA UAP1 UBA1 UBA3 UBA5 UBA6 UBA7 UBAP2 UBE2G1 UBE2H UBE2M UBE4A UBLCP1 UBQLN2 UBQLN4 UBR4 UBR5 UBTF UBXN1 UBXN2B UFD1 UGDH UGGT1 UGGT2 UHRF1 UPF1 USO1 USP15 USP19 USP22 USP34 USP36 USP39 USP4 USP7 UTP11 UTP14A UTP15 UTP18 UTP25 UTP4 UTP6 VAC14 VAMP3 VAPB VARS1 VAT1 VCL VCPIP1 VDAC1 VDAC3 VIM VIRMA VPS11 VPS13C VPS16 VPS18 VPS25 VPS26A VPS29 VPS33A VPS35 VPS36 VPS45 VPS4B VRK1 WAPL WARS1 WBP11 WDHD1 WDR1 WDR11 WDR12 WDR3 WDR33 WDR36 WDR43 WDR46 WDR70 WDR74 WDR75 WLS WNK1 WTAP XAB2 XPO1 XRCC4 XRN1 XRN2 YAP1 YARS1 YARS2 YBX3 YES1 YIPF5 YKT6 YLPM1 YTHDC1 YTHDF3 YWHAH ZC3H11A ZC3H14 ZC3H15 ZC3HAV1 ZC3HAV1L ZMPSTE24 ZMYM3 ZNF185 ZNF207 ZNF512 ZNF622
